Paper: PMC12418421
Source: Rummagene, which extracts columns of genes from supplementary tables. Genes are given as human symbols even where the study used another organism, and not in the table's order.

Column: mmc1.xlsx-sTable_6-sTable_6
Genes (324): U2AF1, SDC2, CMTM3, HLA-DPB1, SLC39A13, SUMO1, KBTBD4, ISLR, EPHX1, WDR73, SLF1, RBL2, UPK3BL1, HLA-DPA1, CEP192, HEMK1, ID1, AP4M1, ARMC5, HLA-DQB1, SLC16A11, KBTBD6, CCNL1, ABT1, RHOT1, RHBDD2, TNNC2, SETD1A, CHD8, DDX19B, ZNF169, TIPE2, GMPPB, SPATA24, PGM2L1, UCP2, AKIRIN1, SNTB2, FBXW4, MIS12, OCIAD1, KDM4A, PSMC3, ORC2, KLC2, MMP24, ZNF473, BRICD5, ARIH2, CFAP44, RNF123, RPS18, PRR11, TOGARAM2, H2BC6, CLIP4, POC1B, RAB25, SOX18, UBE2F, MTIF2, DNTTIP2, CDK7, PIK3IP1, ACBD3, TLR4, SGIP1, GPR132, DARS1, PYHIN1, ZGPAT, RASSF1, RPRD2, CLEC18A, BMPR2, LIN7C, HLA-DRB5, METTL3, ELF2, LMLN, ARFGAP2, SIRT4, PDXDC1, GATC, NFIB, TRIM37, MST1, MYH11, AKIRIN2, EDEM2, MRPL48, PHF10, QTGAL, ZNF689, PABPC4, HSD3B7, ARNT2, ANTXR2, ACSS2, TMEM184A, TERT, MCM6, LIME1, GRK4, CBS, SMARCD1, SUSD2, POFUT4, FANCG, ZNF140, RNF187, INHBA, ZDHHC7, CLPTM1, TCTA, PBRM1, SFMBT1, EXT1, GATA2, CLEC18C, CERS2, C4orf33, RBM6, MCUB, RMI1, RBM5, ABLIM1, MAPKAPK3, TRAF3IP3, CKLF, PRKCA, YIF1A, PPP1CB, EMC1, SEC14L4, TMED5, STX4, NFATC1, CYB561D2, RPS10, STX1B, ATP1B3, POP5, ITGAL, MON1A, QRICH1, AMT, ARID1B, ATP5MK, PDF, KIAA0825, ABITRAM, C20orf204, GLT8D1, MMP24-AS1-EDEM2, SNRPC, UBA7, HOXA9, DVL2, BMAL1, GRAMD4, ITPR3, DOCK10, CUL1, RAB38, PPM1M, ZC3H8, GMEB2, TSSK6, COG4, DOCK3, ANP32E, INAVA, JOSD1, LDHAL6A, RGS18, PRSS53, RPS6KA4, GALNT4, RAB40B, TARS2, GRM2, CRK, SLC26A6, COX6A1, WDR82, NME2, ACP2, CHCHD5, BANF1, IP6K3, CMTM1, SPTBN1, MANF, SELPLG, MST1R, DR1, F2, SUPT16H, FMO5, CALB2, HYAL2, ADD1, CHURC1, AKTIP, CD28, C1orf74, CMYA5, C3orf18, H3-3B, MORN3, NMB, TRMT61B, FNIP2, STMN3, ASCC2, PFAS, MLST8, FNDC3A, RNF220, BLTP3A, FOXO1, CELSR3, VRK3, ZSCAN2, BMP8A, STIMATE, FBXO21, APEH, ALAS1, SDHAF3, GGT7, VKORC1, MUSTN1, HOXA10, DNAJC18, LSM8, NCKIPSD, VPS13C, INVS, SELENBP1, H4C2, PGP, ZCCHC24, EHMT2, IHO1, CCDC126, HAT1, RTN4RL1, PHF20L1, MAPKAP1, GFRA2, C14orf93, DNAJC5, UTP25, H2BC17, HDDC3, P4HTM, CDK3, DAG1, MTHFD1, SEH1L, TERF1, PHF23, RCHY1, GGNBP2, PFDN5, GUF1, CYB561D1, TRPC4AP, OTUD3, ID3, COL7A1, UBE2W, GLYCTK, SIGLEC16, CDC20, CCDC71, TMTC3, NBEAL2, DDA1, HLA-DQA1, DDB2, NR1H3, XPO5, TRPV2, BCKDK, KCTD5, RPF2, SLC6A9, MVK, HSPA4, TACO1, KBTBD7, SPCS1, NUMA1, MTMR6, TEX264, PROB1, ZNF668, ARFRP1, LY6G5B, TENT2, ADAM11, SEPTIN4, WDR6, CNRIP1, CACNA2D2, ZNF646, HYAL3, BAK1, CCDC24, PACS1, HSD17B8, MYH7B, BICD2, HBQ1, TFG, C3orf38, TERF2, PLEK, EXOSC6, SLK, MPV17L2

Column: mmc1.xlsx-sTable_7-sTable_7
Genes (823): TPM3, ATAD2B, PKM, CEP192, CSNK2B, SORT1, CTSK, TMEM201, CNKSR1, ZNF585B, CMTM3, TRPV2, CDCA7, PGM2L1, FAAP100, ZNF738, UROS, HSD11B1L, SERAC1, RPS10, MRPL9, EHHADH, GBP3, CGREF1, EDEM3, ZNF568, UPF1, CORO1A, ZSCAN32, MFHAS1, BYSL, HBQ1, CPSF4, NTPCR, ADGRL1, AP1B1, WDR83, CLEC4M, STK24, LYG1, EBPL, SLC6A9, PDS5B, ATN1, ZBTB34, NFIX, TLE4, SCARB1, MGA, THOC5, MAML3, CRYZ, HOXA10, TNNC2, SNRNP27, CFAP298, INO80E, RNF185, HNRNPR, PRSS53, AGGF1, MAPK6, FOXN2, SLC24A3, C1QTNF4, CYB561D1, KCNB1, BRAF, ECHDC3, CHP1, MIEN1, CHD6, CNNM3, AGO1, JAK1, CEP63, CLIC1, AASDHPPT, ITSN1, GOLGA8K, TRPM4, PBRM1, PFKFB2, CPPED1, GTF2H5, ARID1B, FLVCR2, SLC11A1, HLA-DRB5, HABP4, TZMP1, DYM, CYB561D2, GAS2, SH3RF3, YPEL4, MXD3, RILPL2, FLOT1, BCL6B, CYP7B1, CIAO1, ZNF438, ACTN3, TMEM106C, NAA35, BAK1, BBS1, FBXO33, EDEM2, PIAS4, RHOT1, COMMD7, XPO7, NACA2, DHX32, MRPL27, LRRC8A, OSER1, CHST12, TSPAN15, HLA-DQB2, LIMK2, ARHGEF40, SELENBP1, XKR6, TMX2, PRR11, MAPK3, NPIPB12, PPM1F, SQSTM1, UBE2J1, STX4, PHF20L1, SEH1L, KMT5A, CALCRL, MAP3K13, DARS2, NUDT3, PSIP1, SLC44A4, CHRNB1, RTF1, SMIM40, PPP4C, ZSCAN2, HSF2, ZFP36L2, HOOK2, CPEB2, ZSWIM4, TYMP, CABP7, TYRO3, TRAF3IP3, ABCC2, PTPDC1, NEIL2, ZNF169, CHURC1, DIS3L, TMEM192, TAPBP, NCK1, KCNG2, SETD7, ZNF575, BMPR2, PINX1, UBE2I, CHST10, GFRA2, ACAD9, MELK, KCTD5, JOSD1, NBPF1, AKIRIN2, ARID5A, SIRT1, SFRP1, PPP4R2, WDR46, EIF5, ZNF316, EPB42, PGBD1, FGFR4, MERTK, BLOC1S6, CRK, CLDN5, POLH, CSF1, SFMBT1, CLEC18A, ZNF382, GPR61, SEC31B, SPATA20, FN3KRP, RYBP, PRKAG1, CPNE6, WHR1, EGR1, FARSA, IVD, MEI1, CALR, WHAMM, CKAP2, VCAM1, ITGAL, ITIH4, CX3CR1, PBX2, TET2, GGT7, RBM5, MIER1, CHUK, GLDN, CUL9, METTL26, CCNDBP1, TUBA1B, IPO13, PCCA, FAM76B, CTTN, C4B, HSD17B8, PGAP3, HLA-DQA2, ANP32E, AKR1A1, FMO5, APEH, TBX6, CKLF, NDUFB8, ZDHHC5, GDPD3, ZFP82, NCF2, MADD, FAM167A, DHPS, JUP, THUMPD3, NPIPA5, TEDC2, CDC14A, RYR1, HAS3, UCP2, RPS18, EMILIN1, FARP1, TOE1, KBTBD4, LYSMD1, KRT16, ASCC2, NRIP3, GMEB2, ANKS1A, GNPTG, AK8, KRTCAP3, PSMG1, ECE1, RAPSN, HLA-DRA, ARRDC5, PILRA, CCDC17, SBNO1, VARS2, TCAP, PIK3IP1, MORN3, INO80, LONRF1, BRD1, C5orf34, SF3A2, PLEKHA1, OIP5, NOTCH4, CSNK1G1, FNBP4, IL4I1, COX16, CSTF3, PTCD3, SAYSD1, GPR75-ASB3, ARPC2, ADNP2, MND1, MYBPC3, OLA1, UBE2Z, PCTP, URM1, KMT2D, AMDHD2, MRPL48, SIRT4, ZNF580, COX11, CACNA2D2, CTDNEP1, DDB2, NEU3, SSBP4, ASTL, NPM3, BTN3A2, FAM53B, SLC29A2, MTMR4, NELFE, UBAP2L, ARFGAP3, CHRNB2, SERPING1, IGF2, RAD51, PPP6R3, MAP3K3, TFG, PRRC2A, PPP1CB, CPEB4, GCDH, RNASEH2A, ABL1, SELPLG, RNF40, TMEM127, ZNF764, KLHL27, TRMT1L, HMGN3, GPR25, MCM3, TTBK2, CCDC167, FCHO2, TACO1, ANKRA2, FBXO42, DDX27, PPP2R2D, TMEM184A, SLC35A1, CKAP5, RFT1, VPS13C, SIL1, FAM234A, RMDN1, PDXDC1, ANGEL2, EHMT2, SEPSECS, MAP2K2, MMP24-AS1-EDEM2, EFL1, EIF4ENIF1, CSE1L, BNIP3, YPEL3, JMJD7, ANKLE2, NPIPA1, NR2C2, HS1BP3, ARNT, ATP13A1, MCHR1, ZNF689, FBXW9, MAP1B, NUBP2, ZNF257, NAALAD2, MAST2, FHIP2B, SLC39A13, CLCN7, B3GAT1, CDK19, PRH1, ADSL, SNX8, FBLN5, WDR54, RBL2, PISD, F2, DYNLRB1, MED21, CARHSP1, CBR1, ARL16, MAP1LC3A, ORC2, ERV3-1-ZNF117, UFD1, CHCHD6, MSRA, HMGCS1, GLRX2, ZNF566, PPP3CC, METRN, QTMAN, ERCC8, TMEM263, SLC16A11, IHO1, GMCL1, SEPTIN4, ARPC1B, MTMR3, PARP14, SATB1, PHF14, LIME1, TSC1, MTCH2, LRP5, ZNF777, NABP2, PTRH2, EML4, PELI3, MPV17L2, SCRN3, AAR2, ZNF260, ARHGAP1, IGF1R, ZNF790, PITPNM2, PIGL, ATXN7L2, ZKSCAN5, ZNF746, SEC14L3, C22orf39, DEF6, FKBP8, EPHB1, PNMT, PRPF3, PRUNE1, FADD, PROK2, SPATA24, ZNF581, TUBA1A, EPM2A, MUSTN1, NINJ2, NNT, PTK2, PHF7, NKPD1, FHIP1A, CUL7, LNPEP, PRIM1, BZW1, DAG1, CDNF, ENSA, MVB12B, RMI1, SETD1A, DOT1L, NUP160, SFI1, CARF, RNF8, ZBTB22, LYPLAL1, KYAT1, BANK1, NEFL, KRABD3, USP14, TOP6BL, CD302, EHBP1, CDC23, CKAP4, KPNA1, PARP6, GLS, DDAH2, NOP58, ITPKA, NPIPA2, MSANTD1, DIPK2A, CEP120, CYP3A5, CCDC47, CYP3A4, NIBAN1, SLX1A, HLA-B, CD28, NSG2, C6orf136, TANC2, TNXB, SMIM15, ZNF101, ATP5MK, MCCC1, PM20D2, NEFH, PSMG3, SH3D19, ARHGEF17, DAPK3, MYO1E, WWP1, LDHAL6A, ANKRD13C, PTPMT1, CLPTM1, PCGF2, ZBTB7A, PACSIN2, NCOR1, DNAJC18, U2SURP, NEU1, RGS12, BOK, NUSAP1, CCDC126, NPIPB5, BATF3, AGPAT1, FAM171B, NFATC1, SUMO1, UBE2R2, ST3GAL3, SPCS1, PDAP1, TOMM6, NIPSNAP1, CCND3, AAMP, TXNRD1, ZNF554, NIBAN2, ANKHD1-EIF4EBP3, EMID1, ISOC1, ANKRD36C, SGSM2, SHPRH, SDHAF3, DCAF16, ZNF117, ISLR, GATAD2A, DUSP7, TRPC4AP, AKIRIN1, STRADA, MAST3, HTT, MAU2, PNMA1, SRA1, RAP1GAP2, FBXL20, ARRDC4, BAIAP3, AFAP1L2, ETF1, URB1, ASS1, UNC50, ZMAT5, ABCB9, LOXL1, HSPA1L, ITPR3, NRBP1, SPTBN1, MOG, FAM117B, CTSF, KCNAB1, MYH7B, PRAM1, ZKSCAN4, PPME1, ARFGAP2, MEX3C, NACA, GPER1, PRR12, CSDC2, HAX1, C6orf47, OGFOD2, WBP1L, PSD4, SLC35C1, ACP2, ESPNL, TNNI3K, ATP1B3, LCORL, CCNH, NR1H3, HOXA9, DAXX, OCIAD1, HLA-DRB1, ZNF875, SEC14L2, ZFAND2A, NME2, MTMR11, ZC3H8, FNIP2, CASP4, NPIPB2, HLA-DQB1, NMRK2, ARHGDIA, MPV17, AIF1, CCNT2, LTAP1, NKIRAS1, VPS54, TP53INP2, CCDC24, SPART, MIA2, PIAS2, ASB8, DNAJC5, ARFRP1, BRWD1, MAP2K1, RAB5B, CDK10, ATF6B, TMED2, NUDT18, SLC6A12, FAM221A, GRK4, ABI2, ZFP14, PHOSPHO2, CEP57, LST1, IER3, GORASP2, DHX40, ZNF768, ERCC2, RPAP1, ADPRS, SPATA33, ANTKMT, MLLT10, FAM13B, ITFG2, NFKB2, SMARCD2, ACTN1, WDR18, TCF19, NELFCD, BTBD1, ABRACL, MAPKAP1, STARD7, GPAT2, TLR9, ZNF655, AGPS, RNF215, DMAP1, IP6K3, STAT6, UBQLN1, ID1, MTIF2, HLA-DQA1, BEGAIN, RPRD2, FSD1L, TBCD, TBC1D19, PPT2, LRRC25, NHSL1, PPM1G, PRDX3, UBE2F, HSPA1B, MYO9A, MAPKAPK3, ASB3, SNORC, AOPEP, PSME3IP1, CTNNA1, SLC39A1, FKBP5, ZNF76, AFF3, ORC3, ARFGEF2, PNPO, PDLIM7, MPHOSPH9, BCCIP, MMP24, PPFIA1, PLK1, PC, ACE, UNKL, KCTD13, HAUS4, ZNF79, ST13, TTLL1, ATP6V0B, HAGH, RPF2, RBCK1, POMC, ADD1, MAPRE1, GGACT, MAP3K1, CDC20, PTPRO, ZNF513, PPIG, TBC1D12, IQGAP1, RYK, AGER, IFI30, LRRC41, PADI6, TMEM125, ERAP2, ELL, H4C13, CCDC152, LIMD2, MRPS15, RPS6KC1, QTGAL, FDFT1, METTL5, PPFIBP1, AKT3, C2CD5, DCTN5, SPATA32, SCLY, TIPE2, HIF1AN, LY6G5B, TANK, PAX8, FAM228B, CAMKK2, AKTIP, PSMC3, ACSS2, NDUFA7, ZNF84, SENP1, TRIM37, PROB1, TCTA, ARL6IP4, ORAI1, BCL7B, MSANTD4, ZNRF1, PCK2, POLR2E, RNASEH1, BLK, TEF, H2BC6, APLP1, TARS2, AMT, ANAPC13, INTS15, GATB, GPBAR1, SMARCC2, KL

Column: mmc1.xlsx-sTable_8-sTable_8
Genes (82): MAPK3, CDK2AP1, TMEM79, SREBF1, ASF1A, HSF5, ZNF772, CHRNE, HNRNPA1L2, CFAP36, KREMEN2, FES, TMEM60, TOM1L2, SERTAD4, MRPL10, IDH3A, MAP1S, ZDHHC7, LRRC41, RAI1, KIAA0825, TBCA, MDH1, ZNF397, RIT1, CYB561D2, GFRA2, KMT5A, TCTN2, ENTREP3, ANXA11, NFE2L1, HIF1AN, CHUK, WDFY3, GGT7, L3MBTL3, PEMT, SYT11, THBS3, HEYL, POGK, UFD1, MICAL1, SNRNP35, SLC6A6, PPIP5K2, SEC31B, RSBN1L, FCHO1, ESM1, FURIN, CPNE7, EIF2B1, MCM6, NDUFB8, SF3A2, TMEM40, ID1, CCDC116, TADA1, TVP23C, PLD2, HSPA12B, CLDN5, RHOB, INO80E, ZNF764, CABIN1, HLA-DQA1, NPIPB12, KCTD20, MTRFR, PMPCB, FASTKD1, RHOH, TET2, FHIP2A, C17orf107, S100PBP, KIF1C

Column: mmc1.xlsx-sTable_12-sTable_12
Genes (14): ARFRP1, STMN3, LIME1, EIF2B1, KMT5A, CYB561D2, TACO1, DNAJC5, ZGPAT, SMARCD2, ACSS2, KIAA0825, HLA-DQA1, CCDC47
